Paper: PMC10185601
Gene lists read by software from the paper's tables and supplementary files (Rummagene). Names were converted to human gene symbols, whatever the organism studied; row order is not kept.

Column: 12015_2023_Article_10507.nxml--Gene
Caption: Proliferation Colorimetric Assay (Abcam, Cambridge, United-Kingdom)), Population Doubling Time Assay [22], Cells Scratch Assay [2**3**]  List of the antibodies for the flow cytometry analysisPECAM1Thy1 (CD90)CD105CD45CD44CD34Alexa Fluor™647
Genes (5): AFP, KRT18, HNF4A, ALB, GAPDH
